Paper: PMC8175708
Gene lists read by software from the paper's tables and supplementary files (Rummagene). Names were converted to human gene symbols, whatever the organism studied; row order is not kept.

Column: 41467_2021_23165_MOESM4_ESM.xlsx-Round_1-Entrez_Gene_Symbol
Caption: a The overlap between Round **1**  Supplementary Data 1
Genes (199): AAK1 ABL1 ACVR1B AKT2 ANKK1 AURKC BMP2K BMPR1A BRAF BRSK2 BUB1 CAMK1 CAMK4 CAMKK2 CDC42BPA CDC42BPB CDC42BPG CDK13 CDK15 CDK19 CDK2 CDK7 CDK8 CDKL2 CHUK CILK1 CLK1 CLK2 CLK4 CSF1R CSNK1A1 CSNK1A1L CSNK1D CSNK1E CSNK1G1 DAPK1 DAPK2 DAPK3 DDR1 DDR2 DMPK DYRK1A DYRK1B DYRK2 EGFR EIF2AK1 EIF2AK4 EPHA2 EPHA4 EPHA6 EPHA8 EPHB3 EPHB6 ERBB2 ERBB4 ERN1 FGFR2 FGFR4 FLT1 FLT3 FRK FYN GAK GRK2 GRK4 GRK7 GSK3A GSK3B HASPIN HCK HIPK1 HIPK2 HIPK3 IKBKB INSR IRAK1 IRAK4 JAK1 KIT LATS1 LATS2 LCK LIMK1 LIMK2 LRRK2 LTK LYN MAK MAP2K1 MAP2K2 MAP2K3 MAP2K5 MAP2K6 MAP3K15 MAP3K19 MAP3K20 MAPK10 MAPK11 MAPK14 MAPK9 MARK1 MARK4 MATK MELK MERTK MINK1 MKNK2 MST1R MTOR MYLK MYLK2 MYLK4 MYO3A NEK1 NEK2 NEK3 NEK5 NEK7 NEK9 NLK NTRK2 NUAK2 OXSR1 PAK3 PAK6 PDGFRA PDGFRB PHKG2 PI4KB PIK3C2B PIK3C2G PIK3C3 PIK3CA PIK3CB PIK3CD PIK3CG PIKFYVE PIM1 PIM2 PIM3 PIP4K2B PIP4K2C PIP5K1A PIP5K1C PKN1 PLK1 PLK2 PLK3 PRKAA1 PRKACB PRKCD PRKCH PRKG1 PRKX PRP4K PTK2 PTK2B PTK6 RAF1 RIOK1 RIOK2 RIOK3 RIPK2 RIPK4 ROCK1 ROCK2 RPS6KA1 RPS6KA5 RPS6KA6 SBK3 SGK3 SLK SNRK SRMS SRPK1 SRPK2 SRPK3 STK10 STK16 STK3 STK32A STK32C STK33 STK36 STK38 STK38L STK4 SYK TAOK1 TGFBR1 TGFBR2 TNNI3K TSSK1B TSSK3 TTK TYK2 TYRO3 VRK2 WEE2

Column: 41467_2021_23165_MOESM4_ESM.xlsx-Round_1-DiscoveRx_Gene_Symbol
Caption: a The overlap between Round **1**  Supplementary Data 1
Genes (184): AAK1 ACVR1B AKT2 ANKK1 AURKC BMP2K BMPR1A BRAF BRSK2 BUB1 CAMK1 CAMK4 CAMKK2 CDC42BPA CDC42BPB CDC42BPG CDK13 CDK15 CDK2 CDK7 CDK8 CDKL2 CHUK CILK1 CLK1 CLK2 CLK4 CSF1R CSNK1A1 CSNK1A1L CSNK1D CSNK1E CSNK1G1 DAPK1 DAPK2 DAPK3 DDR1 DDR2 DMPK DYRK1A DYRK1B DYRK2 EGFR EIF2AK1 EPHA2 EPHA4 EPHA6 EPHA8 EPHB3 EPHB6 ERBB2 ERBB4 ERN1 FGFR2 FGFR4 FLT1 FLT3 FRK FYN GAK GRK2 GRK4 GRK7 GSK3A GSK3B HASPIN HCK HIPK1 HIPK2 HIPK3 IKBKB INSR IRAK1 IRAK4 KIT LATS1 LATS2 LCK LIMK1 LIMK2 LRRK2 LTK LYN MAK MAP2K1 MAP2K2 MAP2K3 MAP2K5 MAP2K6 MAP3K15 MAP3K19 MAP3K20 MAPK10 MAPK9 MARK1 MARK4 MATK MELK MERTK MINK1 MKNK2 MST1 MST1R MTOR MYLK MYLK2 MYLK4 MYO3A NEK1 NEK2 NEK3 NEK5 NEK7 NEK9 NLK NTRK2 NUAK2 OSR1 PAK3 PAK6 PDGFRA PDGFRB PHKG2 PI4KB PIK3C2B PIK3C2G PIK3C3 PIK3CA PIK3CB PIK3CD PIK3CG PIKFYVE PIM1 PIM2 PIM3 PIP4K2B PIP4K2C PIP5K1A PIP5K1C PKN1 PLK1 PLK2 PLK3 PRKCD PRKCH PRKG1 PRKX PTK2 PTK2B PTK6 RAF1 RIOK1 RIOK2 RIOK3 RIPK2 RIPK4 ROCK1 ROCK2 SGK3 SLK SNRK SRMS SRPK1 SRPK2 SRPK3 STK10 STK16 STK3 STK32A STK32C STK33 STK36 STK38L SYK TAOK1 TGFBR1 TGFBR2 TNNI3K TSSK1B TSSK3 TTK TYRO3 VRK2 WEE2

Column: 41467_2021_23165_MOESM4_ESM.xlsx-Round_2-Entrez_Gene_Symbol
Caption: a The overlap between Round **1**  Supplementary Data 1
Genes (206): ABL1 ABL2 ACVR2A ACVR2B AKT1 AKT2 AKT3 ALK AURKA AURKB AURKC AXL BLK BMP2K BMPR2 BMX BUB1 CAMKK1 CAMKK2 CASK CDC42BPG CDK15 CDK19 CDK3 CDK4 CDK7 CDK8 CDKL2 CDKL3 CDKL5 CHEK1 CHEK2 CIT CLK1 CLK2 CLK4 COQ8A COQ8B CSF1R CSNK1A1 CSNK1D CSNK1E CSNK1G2 CSNK2A1 CSNK2A2 DAPK1 DAPK2 DAPK3 DCLK1 DCLK2 DCLK3 DDR1 DDR2 DMPK DSTYK DYRK1A DYRK1B DYRK2 EIF2AK2 EIF2AK4 EPHB2 EPHB3 EPHB6 ERBB2 ERBB3 FER FES FGFR2 FGFR3 FGFR4 FLT1 FLT3 FLT4 FRK GAK GRK1 GRK2 GRK7 GSK3A GSK3B HASPIN HIPK1 HIPK2 HIPK3 HIPK4 IKBKB INSR INSRR IRAK1 IRAK3 JAK1 JAK2 JAK3 KDR KIT LCK LIMK2 LTK MAP2K3 MAP2K4 MAP2K5 MAP2K6 MAP3K1 MAP3K10 MAP3K11 MAP3K19 MAP3K2 MAP3K20 MAP3K3 MAP3K4 MAP3K9 MAP4K1 MAP4K2 MAP4K3 MAP4K5 MAPK10 MAPK11 MAPK14 MAPK15 MAPK3 MAPK8 MAPK9 MAPKAPK2 MERTK MET MTOR MUSK MYLK MYLK2 MYLK4 MYO3B NEK1 NEK3 NEK5 NLK NTRK1 NTRK2 NTRK3 NUAK2 PAK3 PAK5 PDGFRA PDGFRB PDPK1 PHKG2 PI4KB PIK3CB PIK3CG PIKFYVE PIP4K2C PIP5K1C PLK1 PLK2 PLK3 PLK4 PNCK PRKACA PRKCD PRKCE PRKCH PRKCQ PRKD2 PRKD3 PRKG2 PRKX PTK2 PTK2B RET RIOK1 RIOK2 RIOK3 RIPK4 ROS1 RPS6KA1 RPS6KA2 RPS6KA4 RPS6KA6 SGK1 SLK SRC STK10 STK16 STK17A STK17B STK24 STK25 STK3 STK36 STK4 SYK TAOK1 TAOK3 TBK1 TEK TGFBR2 TIE1 TNK1 TNK2 TTK TYK2 ULK3 VRK2 WEE1 WEE2 WNK3 WNK4

Column: 41467_2021_23165_MOESM4_ESM.xlsx-Round_2-DiscoveRx_Gene_Symbol
Caption: a The overlap between Round **1**  Supplementary Data 1
Genes (191): ABL2 ACVR2A ACVR2B AKT1 AKT2 AKT3 ALK AURKA AURKB AURKC AXL BLK BMP2K BMPR2 BMX BUB1 CAMKK1 CAMKK2 CASK CDC42BPG CDK15 CDK3 CDK7 CDK8 CDKL2 CDKL3 CDKL5 CHEK1 CHEK2 CIT CLK1 CLK2 CLK4 COQ8A COQ8B CSF1R CSNK1A1 CSNK1D CSNK1E CSNK1G2 CSNK2A1 CSNK2A2 DAPK1 DAPK2 DAPK3 DCLK1 DCLK2 DCLK3 DDR1 DDR2 DMPK DSTYK DYRK1A DYRK1B DYRK2 EIF2AK2 EPHB2 EPHB3 EPHB6 ERBB2 ERBB3 FER FES FGFR2 FGFR3 FGFR4 FLT1 FLT3 FLT4 FRK GAK GRK1 GRK2 GRK7 GSK3A GSK3B HASPIN HIPK1 HIPK2 HIPK3 HIPK4 IKBKB INSR INSRR IRAK1 IRAK3 KDR KIT LCK LIMK2 LTK MAP2K3 MAP2K4 MAP2K5 MAP2K6 MAP3K1 MAP3K10 MAP3K11 MAP3K19 MAP3K2 MAP3K20 MAP3K3 MAP3K4 MAP3K9 MAP4K1 MAP4K2 MAP4K3 MAP4K5 MAPK10 MAPK15 MAPK3 MAPK8 MAPK9 MAPKAPK2 MERTK MET MST1 MTOR MUSK MYLK MYLK2 MYLK4 MYO3B NEK1 NEK3 NEK5 NIM1K NLK NTRK1 NTRK2 NTRK3 NUAK2 PAK3 PAK5 PDGFRA PDGFRB PDPK1 PHKG2 PI4KB PIK3CB PIK3CG PIKFYVE PIP4K2C PIP5K1C PLK1 PLK2 PLK3 PLK4 PRKCD PRKCE PRKCH PRKCQ PRKD2 PRKD3 PRKG2 PRKX PTK2 PTK2B RET RIOK1 RIOK2 RIOK3 RIPK4 ROS1 SGK1 SLK SRC STK10 STK16 STK17A STK17B STK24 STK25 STK3 STK36 SYK TAOK1 TAOK3 TBK1 TEK TGFBR2 TIE1 TNK1 TNK2 TTK ULK3 VRK2 WEE1 WEE2 WNK3 WNK4

Column: 41467_2021_23165_MOESM5_ESM.xlsx-DiscoverX_Kd_profiling-Entrez_Gene_Symbol
Caption: Challenge Round 1 and Round **2**  Supplementary Data 2
Genes (42): ALK AURKA AURKB AURKC AXL BLK CDK4 CDK8 CHEK1 CLK4 CSF1R CSNK1E DDR1 FGFR3 FLT1 FLT3 FLT4 FRK GSK3B JAK1 JAK2 JAK3 KIT LCK LTK MAP4K5 MAPK11 MAPK14 MERTK MET MTOR NLK NTRK3 PDGFRA PDGFRB PIK3CG PLK4 PTK2 PTK2B RET ROS1 TTK

Column: 41467_2021_23165_MOESM5_ESM.xlsx-DiscoverX_Kd_profiling-DiscoveRx_Gene_Symbol
Caption: Challenge Round 1 and Round **2**  Supplementary Data 2
Genes (35): ALK AURKA AURKB AURKC AXL BLK CDK8 CHEK1 CLK4 CSF1R CSNK1E DDR1 FGFR3 FLT1 FLT4 FRK GSK3B KIT LCK LTK MAP4K5 MERTK MET MTOR NLK NTRK3 PDGFRA PDGFRB PIK3CG PLK4 PTK2 PTK2B RET ROS1 TTK
